Paper: PMC13814860
Gene lists read by software from the paper's tables and supplementary files (Rummagene). Names were converted to human gene symbols, whatever the organism studied; row order is not kept.

Column: mmc1.docx-2-
Genes (19): FAU, HTR1E, PSMD1, RPS13, RPS15, RPS16, RPS17, RPS18, RPS19, RPS20, RPS21, RPS23, RPS24, RPS25, RPS26, RPS27, RPS28, RPS29, RPS5
